Source: Rummagene, which extracts columns of genes from supplementary tables. Genes are given as human symbols even where the study used another organism, and not in the table's order.

Genes (11): CD53, TMBIM6, LSP1, EVI2B, RAC2, LBH, HCLS1, MT-ND5, ARPC1B, HLA-DRA, VOPP1
Column: mmc1.pdf-1-Unnamed_0; mmc12.pdf-40-Unnamed_0

Genes (232): RPS17, COX6C, RPS15A, LBH, GDI2, RPS3A, NOP53, RCSD1, NDUFA13, LDHB, RPL29, PSMB9, OST4, CD69, MSN, ATP5F1B, RAC2, HLA-DRB5, RPS19, GNAI2, JUNB, UQCRH, PTP4A2, CCDC50, PLP2, PFDN5, RPS4X, CHCHD2, BTG2, NPM1, EEF1A1, COX8A, CLIC1, ARPC1B, TPM3, SERF2, B2M, FTL, RPL32, GNAS, HLA-DPB1, SH3BGRL3, ACTG1, ARPC3, RPS14, MS4A1, ACTR3, ACP5, HLA-DPA1, HLA-B, RPS27A, PRRC2C, IFI30, DDX17, PCBP1, HNRNPA2B1, CD74, SET, SEPTIN6, PFN1, KLF2, BTG1, COX5B, HLA-DMA, MT-ND5, ZFP36L2, ATP5F1E, MEF2C, EEF1D, MYH9, TMSB4X, PSAP, STK17A, PTMA, HSPA8, RPL23A, RPS12, COX6A1, CFL1, RPL41, IER2, RPL6, ODC1, RPS21, TCEA1, CD53, ARL6IP5, H3-3A, CD37, SSR4, YPEL3, HCLS1, PNRC1, SEC62, MT-ND6, HNRNPU, EEF2, EIF1, PABPC4, RPL7A, S100A10, RPL36, HMGB1, COMMD6, CALM1, RPL14, H3-3B, RPL13, HLA-DRA, CSK, CD48, HLA-C, TAGLN2, RPL15, PPIA, LCP1, BANK1, LIMD2, CD52, PNISR, PTPRC, RPS15, PPIB, TSC22D3, RPS3, HINT1, RPL19, MIF, EEF1G, RPS18, TLE5, RPL35A, MT-CO1, RPS27, NACA, ZFP36, RPL27A, COX6B1, FAU, SP110, UBB, UBA52, OAZ1, HNRNPC, S100A4, CYBA, AHNAK, LSM7, COXFA4, TRIR, HLA-DQA1, RPS6, MYL6, RPL34, ACTB, RPL30, H4C3, UBC, EIF3H, RPS13, ARHGDIB, CD83, RPL22, RPL23, RPS5, NFKBIA, SAT1, HNRNPDL, HLA-DQB1, POU2F2, JUN, SMAP2, ITM2B, SYK, SARAF, ELOB, TMBIM6, RPLP0, ARPC5, SPIB, MT-CO3, PTPN6, CORO1A, CIB1, SUB1, PPP1CA, RPL18, LSP1, RPL24, RPL10, PRR13, CXCR4, RPL11, CTSH, HLA-DRB1, CRIP1, RPL18A, LAPTM5, ARPC2, EVI2B, GRB2, EEF1B2, NAP1L1, CALM2, RPL39, HLA-A, CAPG, RPL8, CIRBP, CAPZB, TPI1, CD81, RPL12, PABPC1, RPL9, CD79A, CD99, ANP32B, HERPUD1, RPL3, SELL, CDC42, COTL1, HSP90AA1, PKM, RPL5, RPS25, PCBP2, VOPP1, LGALS1, RPS28, TNFRSF13B
Column: mmc8.xlsx-supp_table7-Unnamed_5

Paper: PMC11866449
